Paper: PMC11069551
Gene lists read by software from the paper's tables and supplementary files (Rummagene). Names were converted to human gene symbols, whatever the organism studied; row order is not kept.

Column: 41467_2024_47845_MOESM4_ESM.xlsx-Supplementary_Data_6-Unnamed_3
Genes (9): ABO, AFF1, CASKIN2, EIF3C, HLX, HSPA4, NRBF2, RNF123, UBA7

Column: 41467_2024_47845_MOESM4_ESM.xlsx-Supplementary_Data_7-Unnamed_3
Genes (9): AFF1, CFH, DOK7, EIF3C, HLX, JMY, MARVELD3, RNF123, SIDT2

Column: 41467_2024_47845_MOESM4_ESM.xlsx-Supplementary_Data_8-Unnamed_3
Genes (6): ABO, CFH, HSPA4, NRBF2, ST3GAL4, TXNL4B

Column: 41467_2024_47845_MOESM4_ESM.xlsx-Supplementary_Data_9-Unnamed_3
Genes (6): ABO, HSPA4, NRBF2, PIGV, RNF123, UBA7

Column: 41467_2024_47845_MOESM4_ESM.xlsx-Supplementary_Data_12-Unnamed_3
Genes (104): ABHD12, ABO, ADORA2B, AFF4, AGAP5, APOBR, ARFRP1, ATP2A1, ATP6V1E1, BIRC7, BMAL1, BMP8A, BMPR2, BTN2A2, BTN3A1, CACFD1, CALM3, CAMK2G, CARD9, CENPV, CENPW, CHRNA3, DCAF16, DEF6, DMGDH, EIF3C, EIF3CL, EML3, ENTPD6, ENTR1, ERI1, FAM167A, FAM86B2, FBLN7, FRS3, GEMIN7, GLDN, H4C5, H4C8, HFE, HLX, HSD17B12, IFT70A, INPP5E, ITGA1, JAZF1, KMT5A, LIME1, LKAAEAR1, MACF1, MADD, MICAL3, MST1R, MTFR1L, NCOR1, NFAT5, NFATC2IP, NGLY1, NPC1, NPIPB6, NPIPB7, NR2F1, OPRL1, OXCT2, P4HA2, PABPC4, PIGL, PIK3C2B, PMPCA, POFUT4, PRAG1, RABEP2, RBM6, RGS19, RNF123, SBK1, SBNO1, SCGB1D2, SEC16A, SEC24C, SEMA3F, SETD6, SGF29, SH2B1, SNAPC4, SPNS1, STMN3, STRADA, SULT1A1, SULT1A2, TARS2, THBS3, TMED6, TMEM165, TNKS, TPD52L2, TTC19, TUFM, USP14, WHAMM, WWP2, ZNF322, ZSWIM7, ZSWIM8

Column: 41467_2024_47845_MOESM4_ESM.xlsx-Supplementary_Data_13-Unnamed_3
Genes (103): ABHD12, ACADS, ACSL6, ADORA2B, AFF4, APOBR, ARFRP1, ASCC1, ATP2A1, ATP6V1E1, BIRC7, BLVRB, BMP8A, BMPR2, BTN2A2, CALM3, CAMK2G, CARD9, CCDC171, CDK5RAP3, CENPV, CENPW, CHRNA3, CLDN7, DCAF16, DMGDH, DOK7, EIF3C, EML3, ENTPD6, ENTR1, ERI1, FAM221A, GALNT4, GPSM1, GRM2, H4C5, H4C8, HFE, HINT1, HLX, HSD17B12, IFT70A, INPP5E, JAZF1, LIME1, LKAAEAR1, LRRFIP2, MADD, MICAL3, MST1R, MTFR1L, NCOA6, NCOR1, NFAT5, NFATC2IP, NPC1, NPIPB6, NPIPB7, NR2F1, OPRL1, P4HA2, PDLIM4, PIGL, PIK3C2B, PMAIP1, PMPCA, PTPRCAP, RAPGEF6, RBM6, RGS19, RNF123, RNFT1, SBK1, SBNO1, SCGB1D2, SEC16A, SEC24C, SEMA3F, SGF29, SH2B1, SNAPC4, SPNS1, SPPL3, STARD10, STMN3, STRADA, SULT1A1, SULT1A2, TARS2, TMED6, TPD52L2, TRMT11, TTC19, TUBG2, TUFM, UNC119B, USP14, WHAMM, WWP2, ZNF322, ZSWIM7, ZSWIM8

Column: 41467_2024_47845_MOESM4_ESM.xlsx-Supplementary_Data_14-Unnamed_3
Genes (71): ABO, ACO2, ADCY3, AFAP1, ANO7, AP4M1, ATP6V1E1, BMP8A, BOLA2, BPTF, BTN2A2, CAMK2G, CBL, CCDC171, CENPW, CERS6, CHRNA3, CTSB, DEF6, DNAJB4, ERI1, ETFA, FAM167A, FDFT1, FUT2, IL1R1, IRAG1, ITGA1, JMJD7, LMOD1, MACF1, MEI1, MICAL3, MSRA, MTMR9, MUC1, NCOA6, NDUFC1, NIPAL4, NT5DC1, NTN5, OPA3, OXCT2, P4HA2, PABPC4, PDLIM4, POLR3H, PRAG1, PRR16, PSEN1, REEP3, RERE, RNF123, SANBR, SCUBE2, SEC24C, SLC35G5, SLC38A3, SOX7, SPNS2, STARD10, TAF6, TNFRSF13C, TOP2B, TRIT1, TRMT11, XRCC6, ZNF322, ZNF652, ZSCAN21, ZSWIM8

Column: 41467_2024_47845_MOESM4_ESM.xlsx-Supplementary_Data_15-Unnamed_3
Genes (59): ABHD12, ABO, ARFRP1, ARIH2, BMP8A, BTN2A2, BTN3A1, CACFD1, CAMK2G, CARD9, DMGDH, EML3, ENTPD6, ENTR1, ERI1, ETFA, FIBP, FUT2, GLS, H4C5, H4C8, HFE, HLX, HOXB3, IFT70A, INPP5E, IRAG1, ITGA1, JAZF1, LIME1, LKAAEAR1, MACF1, MAMSTR, MICAL3, MST1R, NCOA6, NR2F1, NT5DC1, NTN5, OPRL1, OXCT2, P2RX4, P4HTM, PABPC4, PIK3C2B, PMPCA, RBM6, RGS19, RNF123, SCUBE2, SEC24C, SNAPC4, SPPL3, TARS2, THBS3, TMEM165, TOP2B, ZNF322, ZSWIM8

Column: 41467_2024_47845_MOESM4_ESM.xlsx-Supplementary_Data_16-Unnamed_3
Genes (23): ACO2, ARFRP1, CBL, CSDC2, FADS2, FDFT1, GSDMA, IL1R1, IL4R, IL6R, JAZF1, LIME1, MEI1, ORC3, OXCT2, P4HA2, PRAG1, RERE, RIC1, SLC35G5, STMN3, TLR10, ZNF652

Column: 41467_2024_47845_MOESM4_ESM.xlsx-Supplementary_Data_18-Unnamed_3
Genes (40): ABO, ARHGAP27, BMP8A, CHRNA3, CHRNB1, COX4I2, DOK7, EFEMP1, FBXL20, FMNL1, HLX, HPCAL4, HYKK, IQCH, ITGA1, LRPAP1, LRRC37A, MACF1, MADD, MICAL3, NCOA6, NRBF2, PABPC4, PLEC, PLEKHM1, RALGPS2, RGS19, RIN3, RMI1, SKAP1, SKOR1, SLC2A4RG, TCP11, THBS3, TMEM163, TMEM165, TMEM176B, WNT3, ZBTB4, ZNF646

Column: 41467_2024_47845_MOESM4_ESM.xlsx-Supplementary_Data_19-Unnamed_3
Genes (47): ABO, ANXA9, ARHGAP27, BCL2, BMP8A, C22orf23, CFH, CHRNA3, CHRNB1, CTDNEP1, DOK7, EFEMP1, EIF2AK4, FBXL20, FMNL1, GCAT, HGFAC, HLX, HYKK, IQCH, LRPAP1, LRRC37A, MADD, MICAL3, MLF1, MLLT10, MRC2, NACA, NCOA6, NUCKS1, PLEKHM1, RALGPS2, RBMS2, RGS19, RIN3, RMI1, SKAP1, SKOR1, SLC2A4RG, SMAD3, STARD10, TMEM163, TRIOBP, VPS4A, WNT3, ZBTB4, ZNF646

Column: 41467_2024_47845_MOESM4_ESM.xlsx-Supplementary_Data_20-Unnamed_3
Genes (47): ABO, ADAM15, ANO7, ATP2A3, BMP8A, C5orf47, CALCRL, CCDC157, CD2BP2, CFH, CHRNA3, CNPY4, CPLANE2, DCST2, DMPK, ERI1, FGFR2, FOXO3, GBA1, HDLBP, HOXC6, HPCAL4, HPR, IQCH, ITGA1, KLHL24, MACF1, MICAL3, MRC2, NCOA6, NRBF2, NT5DC1, NUCKS1, PABPC4, PDHX, PILRA, RALB, REEP3, SMAD3, SPOP, STARD10, TCP11, THBS3, TMEM185B, TSC22D4, TXNL4B, ZBTB7B

Column: 41467_2024_47845_MOESM4_ESM.xlsx-Supplementary_Data_21-Unnamed_3
Genes (38): ABO, ADAM15, ARHGAP27, ATP2A3, BMP8A, C22orf23, CYP1A1, DCST2, DDX4, EFNA3, FMNL1, GBA1, GCAT, HIBCH, HLX, HPCAL4, INSR, ITGA1, KCNN3, LRRC37A, MACF1, MICAL3, NRBF2, NUCKS1, PABPC4, PIM3, PLEC, PLEKHM1, RGS19, RIN3, SKAP1, SLC22A3, THBS3, TMEM165, TMEM50B, TRIOBP, WNT3, ZBTB7B

Column: 41467_2024_47845_MOESM4_ESM.xlsx-Supplementary_Data_22-Unnamed_3
Genes (9): CAVIN1, GPR27, HPR, IL6R, IQCH, RIN3, SLC2A4RG, SMAD3, TXNL4B

Column: 41467_2024_47845_MOESM4_ESM.xlsx-Supplementary_Data_23-Unnamed_3
Genes (6): ADAMTS7, CHRNA3, CHRNB4, DMTN, HYKK, TXNL4B
